Paper: PMC5375973
Gene lists read by software from the paper's tables and supplementary files (Rummagene). Names were converted to human gene symbols, whatever the organism studied; row order is not kept.

Column: srep05616-s4.xls-Ranking-Unnamed_3
Caption: Supplementary InformationTable S3
Genes (32): FOSL1, ZNF433, PLEKHA7, KEAP1, PNN, ARHGEF25, SPTBN2, PER3, SPATC1, ZNF517, NANOS3, COL5A3, CMYA5, SCN5A, NSUN4, CAMKK2, EP300, FAM186A, RFX1, DNAI3, MMP11, SLC13A1, PTCD2, VPS54, EIF3G, PSMD9, ARID5B, OTOP3, CASZ1, EEF1D, TTC28, ARL2

Column: srep05616-s1.xls-Sheet1-Unnamed_3
Caption: Supplementary InformationTable S1
Genes (15): NSUN4, PLEKHA7, SCN5A, OTOP3, CMYA5, VPS54, MMP11, ZNF433, SLC13A1, RFX1, ARL2, SPTBN2, TTC28, PER3, ARID5B

Column: srep05616-s2.xls-dominant_result_new-GeneName
Caption: Supplementary InformationTable S2
Genes (1058): VWF, FREM1, KRTAP5-2, NAP1L5, HLA-A, PHF2, DSPP, MYO16, NGEF, CDC27, TRPM3, SUSD5, BBS9, HSPA8, P2RX7, AKAP11, AHNAK2, SLC6A6, CDKN1A, SPDYE3, XAGE5, RFX1, MDGA1, ADAMTS16, TMIE, TRPM2, GLT6D1, FLG, AMDHD2, MARVELD2, CPXM1, PPIE, OBSL1, PHKB, BFSP1, CFTR, GPR34, ZRANB3, SIGLEC11, HSP90AB1, KHDC4, DMXL1, ESX1, PTPRQ, THSD4, ELAVL4, CACNA1D, ZNF335, C8B, SAA2, OR5H1, LRRC7, HBG2, DCTN1, SLC38A4, ARSG, OS9, UBXN8, MYH6, MTARC1, VGLL2, DCST2, TAS2R30, NPFFR1, AGTPBP1, IGDCC3, SH3D19, GBP5, TERB2, NIBAN1, ZNHIT2, NPTX1, NR4A3, KRTAP4-5, SIRT6, ALK, INTS2, SLC5A12, UHRF1, CSNK1A1, ABCA13, RNF166, FRMD4B, IPMK, GPX1, MAP1S, PJA2, PNO1, WAPL, EVPL, CRTC2, BCR, DGAT2, JAG2, MORF4L2, NF2, NANOS3, NSUN4, PDS5B, LRRC56, MROH2B, ABITRAM, SYNC, NCR3LG1, KRTAP4-7, DBH, PROKR1, MPRIP, SLC18B1, MICALL2, NOVA1, PRSS38, PROSER1, CLIC6, OXCT1, TONSL, PRLHR, CASKIN1, GABRR1, PSG2, TRPC4AP, RBM23, OR2T3, IGF2BP2, ELN, CDC42EP4, CLDN11, RTTN, NFKB2, ATRN, HS3ST2, TYRO3, DSCAML1, SPATA31F1, BCORL1, RNF25, S100A10, NLRC5, DOP1A, PTGDS, COL18A1, ENO3, MYH7B, POLG, EP300, RPA3, TAS2R31, PLXNA2, SLC25A13, TMEM125, RP1L1, MACF1, CASTOR1, MUC17, CEMIP2, UGT2B11, KCNJ16, GALNT8, CTAGE1, DNAH14, CDCP2, ABLIM2, FTH1, ADAMTS7, ARMC5, RTN2, TAS2R19, SEC63, CIDEA, MYO15B, KIAA0319, MYLK4, SLC35G6, NLRP12, ZNF845, LILRB1, ZNF778, FEZ1, IFIH1, IGFN1, ZNF761, KCP, SULF2, SH3KBP1, COL12A1, CWC22, RARA, WASHC2A, FLNB, AHDC1, PARP4, IL25, MUC16, TLDC2, PABPC3, TRDN, CPAP, YTHDF1, CAMTA2, TECTA, RHBDF1, PPARGC1B, KPNA7, SULT2A1, KIAA1217, PNN, ITLN1, RTN4, CTBP2, HYAL3, ZNF285, LENG9, SREK1, SI, DSP, HIRA, SLC38A3, DEFB129, GSDMA, SPATA6L, MRGPRX3, CARD14, CCDC66, SCN1A, ST3GAL5, TCEANC2, NAALADL1, ZC3H12D, SLC27A4, NEB, SUGP2, EYS, P2RX4, DDHD1, ALMS1, CEACAM1, RRP7A, WNK2, USHBP1, ARAP2, ZNF732, ZNF774, NRN1L, CHRNA3, CYP2D6, SAP130, TTLL4, TMTC1, FOXRED2, ACTRT2, ACTG1, ZDBF2, HIGD1C, GPR156, ZNF738, ST14, FGFRL1, NPEPPS, KRTAP5-7, TCEAL6, TNS2, AOC3, CLSPN, ARMC3, LTBP4, CMYA5, FBN3, GATD3, HAUS6, ARHGAP23, MEP1B, SLC11A1, VPS13C, PDE4DIP, PRKAR2A, SYBU, KLF11, S100A7, ZNF423, DTWD1, CNGA4, EZH2, TFR2, SPATA4, USH2A, SMIM11, ENTPD2, RECQL4, FAM209A, C11orf65, NKX2-8, LMBRD1, CCDC60, MZF1, CTSB, PRRC2B, KIF21B, TMEM44, CARNS1, MED13L, PEX6, HDAC5, TRPM5, SLC9A3, C10orf71, OR2L8, COL11A1, SEMA3G, STAB1, DNAH5, F8, RLIG1, SAAL1, PIEZO1, DDX24, SLC16A14, GZMH, BCKDK, ANKRD30BL, SPIRE2, PSMC3IP, DESI2, ESYT1, PRSS3, INPP5A, ZNF595, IPCEF1, PKHD1, SYCP1, NGLY1, RRP1, ZNF493, ERICH6B, HSP90AA1, CTR9, CCNT1, HIVEP3, CTSH, ZDHHC11, SLC3A1, SLC36A4, RABEP1, CSF2RB, ULBP2, PARD3B, CDK11B, DNA2, BEST1, SIPA1L1, CLEC1B, GLG1, ALG1, SPI1, PCDHB9, CT45A5, DOP1B, HSPA5, POU2F1, TP53BP1, SYT9, UNC5C, TCEAL4, RASAL2, SMYD1, RNF213, ZNF69, C7orf33, SDK2, KCNQ4, SPATC1, TDG, QRICH2, NKAPL, SPTLC2, HERC3, RTN4R, SLCO2B1, ALOX15B, ITGB5, KLHL5, ZNF136, RGS19, ITPR1, KIF12, FAT3, MCPH1, DPY19L2, FNBP1L, DCC, CCNYL1, RNPEP, CWC27, SNED1, AKAP7, ERLEC1, WFDC1, C12orf42, ATG3, OR51G2, SLC16A8, ZNF860, AHNAK, DNAH9, SYNPO2, ZNF429, UGGT2, RBPJ, ALAS2, PEX13, APOBR, DENND4C, UBE2F, PLXNA1, HMGCR, NBEAL2, OTOF, LMOD1, COL6A3, SLC13A1, MFF, EMID1, SLC6A17, TMPO, ASB10, TCP11L1, ZNF606, NACC1, COL9A2, MAST2, GLYAT, PUM1, GABRA6, FAM186A, PCDHB2, ZNF431, MSH6, PHF14, ZP3, OR2L3, AHCYL1, SLC44A1, KEAP1, ZNF799, SHANK2, ANKRD53, ABCA2, AP4E1, LCE1E, KIDINS220, AKR1C4, NUBPL, COL14A1, USP22, PTPRZ1, ZMYM6, AP3S1, NCOR1, MYH15, THEM4, ARRDC1, USH1G, SUN1, SIGLEC7, RBMXL3, NGDN, NCOR2, SLC15A2, BRIX1, SLC9B1, UNC45B, CD22, FMO2, TNRC18, DONSON, CEP44, GNS, RNF138, NASP, CFAP65, STX4, UBE2L6, USP17L2, TG, USP32, KRT6B, ZNF23, COL17A1, SLC12A7, IFNGR1, PPIP5K2, DNM1, AQP3, TMEM232, SPAG17, KIF19, CMTM7, ANKIB1, LCE5A, SVIL, PRL, CSNK1A1L, ZNF221, PPL, FAM163A, BOC, SOHLH1, ZFP64, MS4A8, CYP2A6, CACNA1C, PPFIA1, ADRA1B, GABRE, WDR7, MINK1, SSC5D, HECTD4, CAMKK2, ZNF714, RELB, TAF6, CNTN2, SLC22A1, FOXRED1, DCLRE1C, OR8B3, TACR1, OBSCN, SIGLEC10, EML2, OR4X1, CBX4, OTOP1, PRKD1, MCM3AP, BCOR, RRP9, ZNF184, MLPH, KRT24, GRIN2C, FOCAD, DCAF7, PHRF1, KIAA1958, CCND3, NR5A2, H1-4, TBL2, PTCD2, FAM111A, USP10, FCER1A, KALRN, ORMDL3, SLC47A1, ZDHHC14, ZNF766, PCDHA8, TMA16, PCARE, SEMA3F, TAS2R50, RFPL3, MEGF6, AKR1B15, CYP4V2, ADAD2, KLHL34, ARHGEF25, THBS2, KATNAL2, PER3, RHBDD3, SLC17A4, WNK1, KLLN, KIR2DL3, TNRC6B, LVRN, TAS2R10, FGB, CEP350, NR1H2, BRCA2, SCMH1, SAG, UBA7, PLEKHA7, NOL10, WRNIP1, MYCBP2, LAG3, COPB2, HNRNPCL1, IGSF3, RAD51D, OGDHL, PRSS1, ALDH1L1, HOOK2, ATP10D, CD151, BTN3A3, ZNF827, THAP12, AP5S1, NF1, SVEP1, ADAMTS20, LTBP1, TMEM132A, PRODH, MIPEP, EPS8, ANAPC2, DROSHA, TTLL9, RABL6, AMIGO2, DNAH2, IFT52, PPP1R2, ADAM10, CNTN6, AEN, TBC1D31, APOBEC3G, CCNJ, TMEM87B, CELF2, TTC28, PDE4A, ZNF517, GLP1R, OR2L2, HES4, ATP7B, EPHA2, VCF2, RTEL1, VWCE, TRIM48, PSG8, RUSC1, NBPF14, ZNF91, CSGALNACT2, ACP7, DPYD, NAV1, HSPBAP1, CACNA1H, ZNF614, MTUS2, KIR2DL1, PCF11, GNG10, GGN, FGD1, NOXO1, TIE1, GRK6, MTG1, KCNJ4, SRRM1, MYOG, DNAI3, EEF1D, KRTAP10-3, CHN2, MUC4, MYORG, PCDHGB7, SH3BP4, CFAP100, LMTK1, FNDC9, LRRK2, CNTLN, MTFMT, MSRB3, TENT5D, LCE4A, BOD1L1, TRIML1, PXDN, GTPBP2, KRT75, NR2E3, MXRA5, BLZF1, WDR36, GCA, ADGRF4, ANO7, EEF1B2, FOXP2, TMEM109, BMP6, YEATS2, GIPR, CILP, TMEM14B, LILRB2, SDHA, C2orf78, ZNF224, BCAN, SHISAL2A, PCDHGA11, ANKRD40, TRPC1, VPS54, PCMTD1, TMEM168, ZCCHC14, UVRAG, SH3TC2, SRCIN1, UBXN6, MED4, NPRL3, USP6, OR51V1, COPS7A, SCN5A, PKHD1L1, EXOC2, TTC14, BRINP2, SH3TC1, NALF1, ZBTB34, ANKRD36, SLC44A3, RICTOR, OR2T1, VWA5B1, BPNT1, EXD1, GC, EPX, SEMA5B, PIGR, TTN, FRMPD1, ZNF804A, SEC23IP, CR1, COL4A5, ORC1, HIPK4, DNAH12, LILRB3, HECW1, USP20, AREG, PMS1, COL5A3, C2CD3, CA10, SNRPA1, UCN, ATP11B, ARHGAP5, DDX11, FOSL1, CASZ1, RGPD3, ATG12, WWC1, ATP8B2, PMM2, LUZP4, MMP11, OR2W3, FAT4, CTSC, SYNE1, PRUNE2, NLRC3, ADRA1D, GRIN3B, BDP1, KRT17, ZNF518A, EPHX3, DGKQ, KLRF1, ZFC3H1, CUBN, GLYCTK, SMC4, SDHD, ADAMTS4, ROBO1, MFSD2A, CNTN4, MFN1, EIF3G, ISM1, ZP4, SPTAN1, APEX1, SEC23A, KCNK5, SLC35G5, CYB5R2, HEATR5B, MDH1B, EMSY, MRPL50, OR10G9, OR52I1, TRPV4, ADGRV1, HOOK3, PTPN13, TDRD5, POLRMT, TMCC2, MAN2A1, CLHC1, YY1, NMUR2, IVL, P2RY6, IPO7, TCF7L2, KIRREL3, BIN1, ESR1, SMPD3, SNRPC, HOMEZ, HRNR, NLRP13, NGFR, CPNE9, IQCH, TPM2, AAAS, BCLAF1, COG6, SLC17A1, SMG1, ARL2, NOX1, RPS4X, MAPK14, COL6A1, PHKA1, ATXN1, ATP13A4, TIGD3, KDELR2, FLT1, SBF2, LDB3, EFCAB5, GIT1, SORCS2, RPS12, EDNRA, HS1BP3, ZNF433, POLDIP2, DRD4, AASS, TPTE2, APOL4, FAM47A, SPATA17, ENTPD3, BMPER, KPTN, ZNF717, ANAPC5, USP45, HACD1, RALY, OR5H14, PRDM8, OPRD1, KATNB1, PROM2, OR4N2, FRMD4A, USH1C, PSAPL1, RECQL5, MST1, OR10G8, TBCC, ATXN7, MUC6, NYX, C9orf153, SLC35B4, ZNF469, NCALD, OR51F2, FERMT1, OTOP3, SLC2A3, ZFPM1, CMTR1, SULT1A2, SLC4A3, ABL2, ZC3HAV1, ENAH, PGM1, UBR2, MYOF, ATP5PO, NBPF4, NENF, DBF4B, KDM5B, ZDHHC8, SFI1, PABPC1, ZNF596, ARID5B, CEP128, PCDHA6, ABCA5, KRTAP4-9, ANKFN1, KMT2C, KIF5B, RYR3, PRKAG3, NISCH, BRSK2, PDZD2, LAMB2, KCNV2, LRP1B, CES1, NRK, YLPM1, SLC25A41, PIKFYVE, ATP6V0A1, ADSS1, MYO7B, JOSD2, ADAMTS13, ST6GALNAC6, LARP4, STAG1, BTBD8, SLC27A6, KLHL21, MTR, ITPR3, WHRN, NCAM2, DSTYK, CRISPLD1, MEF2A, TFAP4, TM7SF2, CFAP54, SUZ12, USP39, ZNF816, PTPN11, ADAM8, PIK3C3, PLA2G4A, TKT, ENTHD1, PDS5A, MAP3K3, IQSEC1, FCGBP, ATG2A, TTC24, TRIM51, SLC23A1, GYPB, PLIN4, SCARF1, CALHM3, GEMIN4, SPTBN2, CKMT1B, RTP1, STK36, SNAPC4, KRTAP5-3, CCDC191, CA14, IL1R2, LILRA1, ELP5, ARMH4, CNDP1, UMODL1, RHOH, WDR62, FHIP1A, GBP4, GRIP1, ATP8A2, ZNF841, LMAN1L, FXYD3, FRG1, ATM, CCNDBP1, MICAL1, RNASE10, YBEY, LAMA3, KIF14, MYH10, CPSF4L, RIN1, OTULINL, KMT5A, AGPAT5, SRCAP, SPEN, FGD5, MELK, LRRC8C, RFLNA, ADAM21, MYO1C, DACH2, SCN8A, CCDC174, VWA5B2, RGS14, STAU2, PRSS2, RAD1, LYPLAL1, PGGHG, PUS10, MYO5B, SETBP1, ERBB4, IFNA4, DND1, NUP58, IARS2, PSMD9, AFM, DDX10, SPATA31A6, ITGB6, MCTP1
